Paper: PMC10265985 (part 28 of 28)
Gene lists read by software from the paper's tables and supplementary files (Rummagene). Names were converted to human gene symbols, whatever the organism studied; row order is not kept.

Column: pnas.2300052120.sd08.xlsx-Microglia-GeneId
Caption: Dataset S08 (XLSX)  Click here for additional data file
Genes (540): KCNQ1, SPATA6, CACNB2, PRKN, MTURN, GRK3, ARHGAP4, AZIN2, NAV2, RPS18, MINDY2, AIDA, ITM2B, TBC1D4, PAQR8, RPS8, ANKHD1, RYR1, TMEM163, MFSD11, RPL39, SLC11A1, FMR1, TRIM13, SNX18, PER3, PRP4K, C3, SRGAP2C, P3H2, RGS1, SRSF7, PLAC8, C11orf65, CD84, ZZZ3, FAM110B, CAMK1D, FBXL5, MAF, FAM177B, FAM20A, SLC1A3, MSI2, TGFBR1, RUBCNL, SLC7A8, NCK2, SLC4A7, HSPA1B, PID1, NR1D2, ABCA1, MLXIPL, ABCG2, VSIR, SPTLC3, RPL38, TNFAIP2, MBP, NIBAN1, TUT7, HK2, IGF1, COP1, OSBPL6, AMACR, ZNF710, SLC22A23, PFKFB3, IL21R, DDX60, RRBP1, GRK2, LINC02798, STK3, PCNX2, PDE4B, AUTS2, EPSTI1, HIF1A, SGMS1, NEB, HRH1, HTRA1, NAMPT, CASP4, SORL1, FUT8, RBPJ, OPRM1, VMP1, TMEM51, IL6ST, TYMP, SMURF2, ADAM10, DPYD, RPL13A, PHF21A, PLD4, NUFIP2, GUCY1A1, RPL23A, TRIM25, DCAF6, BMP2K, MS4A6A, SMYD3, ITGAM, PRKD3, GRID2, EDA, MSR1, ENOX2, CEBPD, PGM5, CD83, KDM7A, IGF2R, IL17RA, GAREM1, MMP24OS, MAP3K8, SLC25A37, MAMDC2, ERC2, AFF3, SAMTOR, ADAP2, BCO2, PRDM11, F13A1, IKZF2, SPATS2L, CD163L1, TLR5, ANKS1A, PLCB2, ARMH3, NKTR, ASCC3, HNRNPDL, CEMIP2, RPS6KA1, ULK2, FMNL3, TASOR2, GPR65, TPCN1, KDM4C, LRRK2, SLC1A2, LRP1B, PTPN14, SH3RF3, TTC28, RAB11A, HAMP, PGK1, PCNX1, PGCKA1, RASSF4, PIK3AP1, AIG1, SOCS6, CD93, P2RY12, CPEB4, DSCAM, EIF4A1, ACER3, LRMDA, ERBIN, PTPN1, ZFP36L2, WLS, ARHGAP17, SCFD2, SPIN1, SLC29A3, ARHGAP22, EIF2AK2, CCND3, C12orf75, ACSL1, SIPA1L2, DOCK4, SBNO2, PIP5K1B, PILRA, GOLGA4, AGTPBP1, DSE, RPL32, FMN1, METTL9, OTULINL, SELPLG, KLHL2, SCMH1, CHSY1, JUN, SLC11A2, FKBP15, CDH23, CPED1, PTPRC, GIMAP8, PMEPA1, MERTK, NLRP1, RNF125, ALOX5, NPAS3, SUMF1, IFI44L, NRIP1, STX6, GPCPD1, DUSP1, SLC2A9, TMIGD3, CD14, SPP1, GOLGA8A, TRPM2, RNF150, SIPA1L1, ATP7A, RPL31, EEF1A1, ADGRE2, RPL28, DEPTOR, ATP11A, GPR34, MX1, IFI44, MPZL1, KIF26B, NLRC5, RPS6, DENND3, VPS35L, ARID5B, ZFHX3, CUL1, ALPK1, KHDRBS3, EML1, DARS1, KDM3A, PLAT, PARP9, FRMD4A, MRC1, ITGAV, ZNRF2, STRBP, MTSS1, OLR1, RERE, SRGAP2B, CLEC9A, LYVE1, OGA, HIVEP2, IGSF6, PPARD, ANK2, TMEM176B, ANKRD22, RPL35, BICRAL, MX2, ASTN1, LARGE1, BNIP3L, POU2F2, SSBP2, DNMT3A, RPL26, RASAL2, CUEDC1, SRGAP3, PHACTR1, FCGR3A, DCLK2, RPL37A, TENT2, RNASET2, ROR2, EPB41L3, PLCXD3, LAP3, ZNF292, UBXN2B, ABI3, BRINP2, HSPA1A, RPS11, MED12L, TRIM22, FMNL2, GPR183, CSF2RA, GNG10, ANKRD44, TMEM131L, SAMHD1, MCF2L2, TANC1, H3-3B, RUNX1, EEPD1, PDE9A, CTBP2, PIM1, RPS6KA2, DENND11, RORA, SP110, ITGB5, SLC25A19, APOE, TUT4, TNFRSF1B, LIMK2, KCNMA1, SHROOM3, P2RY13, HPGDS, SH3BGRL, CABLES1, TBC1D14, SPRED1, IL15, GOLGB1, DAAM1, OXR1, ITPR1, ETV6, DOCK5, CACNB4, FLVCR2, YBX3, YEATS2, BLNK, PLCL1, MS4A4E, OSBPL11, ITPR2, MECP2, NSD3, ALCAM, GPC5, ETS2, TBC1D2B, IL4R, RGS10, RPL19, CPA6, PTPN2, GAL3ST4, ARMH4, SLC2A5, A2M, SUGP2, DDX60L, HIVEP3, PADI2, ZNF804A, BMAL1, UGGT2, NACA, BCL6, BNC2, FOS, DIP2A, B4GALT5, ARAP2, KCTD7, RNF144B, CCDC50, SEC14L1, KDM4B, TBC1D8, FAM13A, AMOT, DISP1, PLP1, NECTIN3, DISC1, HS3ST1, ERCC6, HCLS1, CX3CR1, SHOC1, RPL27A, PLSCR1, SLC23A2, SPATA13, JAK3, KLF12, TRPM3, IFNGR1, SAMSN1, STK10, CD163, ANKUB1, STAT1, AKT3, ARL5A, NHSL1, BABAM2, MNDA, PDK1, CYTH4, EGLN1, SNX29, SIGLEC1, IL3RA, CC2D2B, FCGR1A, ECPAS, HECTD2, GAS7, STON2, DPYS, RPS6KA5, PSTPIP2, ZC3HAV1, CHCHD7, ARHGAP26, RHBDF2, PLD1, STAT3, TLR4, LPAR1, TNFSF13B, SOX5, CARMIL1, LRIG1, LRRC4C, ARL17B, LGMN, PHC2, SCIN, SYT17, SRRM2, BACH1, CST3, CAPZB, ATP8B1, PEAK1, GK, TNFRSF21, XAF1, B3GNT5, APPL2, ROBO1, RIN2, CHST11, RNF213, MAP4K4, MGAT4A, GCNT2, SH2B3, TRERF1, FTH1, CCDC144A, NXN, CCSER2, PYGL, SGK1, TLR2, CHN2, SUSD3, SP100, AP1B1, P4HA1, SLC35G2, RPS24, ZBTB16, RAPH1, WASHC4, MAP2K6, XRN2, UNC5C, KIRREL3, MRC2, RPL37, MAP3K5, ANXA4, PPA1, ITGAX, PDE4D, DHRS9, SLIT2, GLCE, RNF149, ANKH, CD81, SAMD9L, HDAC4, PRPF38B, ZSWIM6, GLIS3, SSH2, PUM3, SRGAP1, FOXO1, ATP2B4, SFMBT2, GPR155, MARCHF1, CELF2, IFI16, GLIPR1, SLA, FKBP5, DDX21, PARP14, CSNK1E, PARVG, NR3C2, TIAM1, FYB1, DLEU7, LYST, SPTLC2, CIITA, MGLL, XYLT1, ARHGAP25, DST, PRRC2C, LY96, GCA

Column: pnas.2300052120.sd16.xlsx-Oligo-GeneId
Caption: Dataset S16 (XLSX)  Click here for additional data file
Genes (228): EIF5, FAM13C, MRPS6, CHLSN, TET3, NCAM2, KIF6, FBN1, STIP1, ZBTB20, SESN3, ADAM17, POLR2F, FRMD5, CCT3, ADAM10, C17orf67, HSPA1B, UNC5C, NPAS3, KMT2A, SUGT1, VRK2, GYS1, AUTS2, POU2F2, MAFB, MYO1D, ITPRID2, ZNF83, CWF19L2, IL1RAPL1, CYTH1, CNTNAP4, MOB4, CCT4, SLC38A2, CRYAB, HMGB1, NALCN, HSPA8, DNAJB1, HSPA1A, DNAJA4, PDE1C, WAC, PNLDC1, FXR1, HSP90AB1, IL17RB, RAPGEF5, PRNP, HSP90AA1, HSPH1, MBP, HNRNPU, DLG2, DLC1, MINDY2, DNAJA1, ZBTB7A, ARHGAP5, TMTC4, ZNF516, ANK2, LANCL1, FBXO11, BAG3, EIF4G3, MTCH1, HSPB1, PLEKHH1, HSPA6, MAP1A, PLCL1, KIAA1328, PPP2R2B, RCOR3, KCNH8, GIPC2, MOG, HSPA4, CLDN11, PROX1, MVB12B, NKRF, DYSF, PPP1R3C, GCNA, TSPYL4, YWHAG, CACYBP, HSPD1, FOS, TMEM63A, KLHL25, TRAK2, AHNAK, CAMK2D, MCU, PTK2, RANGAP1, RNF220, PRPF40A, ANKRD36C, GPBP1, MIB1, APLP2, KCNAB1, UBL3, NUFIP2, GRID2, OSBPL1A, NOP58, SFPQ, SLC39A6, SLC24A2, CCDC88A, SHTN1, ASAP1, CERS6, BNIP3L, ABHD3, FNIP1, FCHSD2, DNAJB6, XPO1, SEMA6A, CHORDC1, TCP1, USPL1, TSPYL2, TLE4, HERC4, IER5, BAZ2A, TRA2B, KANSL1L, ARAP2, MOB3B, PCSK6, PTPRD, BCAS2, DHDH, MND1, GRID1, NUCB1, RUVBL2, MORF4L2, TENT4B, P4HA1, ATP2C1, TTLL7, FKBP4, GATM, PLLP, TAOK3, HSPA9, TJP1, ZNF708, ZNF638, DPYD, FMR1, PTGES3, PCDH9, ENOX2, HSPA1L, HIBCH, MAP7D2, LPGAT1, CLK1, ZNF536, UBC, NRXN3, BACE2, ELOVL5, EPN2, MAP2K4, AHCTF1, CTNNA3, AHSA1, SLC5A11, ATP5F1B, TPT1, SLC5A3, SERPINH1, CDH20, UBB, NAA16, INTS6, MKNK2, TRIM26, ACER2, NOP56, ITFG1, FERMT3, ATP1A1, DPP6, DNAJB4, ST13, SQSTM1, OTUD7A, HECW2, OPA1, SH3D19, NFAT5, CPEB4, TUBB4A, ZFAND2A, ARB2A, LPAR1, HSPA4L, POLG2, L3MBTL1, DAAM2, KDM5A, GLDN, RRAGD, TANC1, SORBS1, SPMAP2L, PPP1R15A, NUDC, WWOX, HSPE1, CACNA2D1, DPYSL2, BRD2

Column: pnas.2300052120.sd16.xlsx-OPC-GeneId
Caption: Dataset S16 (XLSX)  Click here for additional data file
Genes (107): NAA16, ZNF83, DST, HMGB1, HNRNPU, HSPA1B, CWF19L2, XYLT1, HMGN1, HSPA4, GIPC2, KLRC2, SOX5, HSPA6, AHCTF1, CERS6, ARGLU1, FXR1, HIBCH, SORBS1, HSPA1A, BCAS1, XPO1, QKI, SGIP1, TANC1, P4HA1, CFDP1, CNTN1, MAPT, BEND4, HSPD1, CACYBP, PTPN13, ST13, PLPPR5, DNAJB6, NFAT5, CADM2, SAMTOR, MYRFL, DNAJA1, HSPB1, SESN3, HSPH1, CCDC59, TNK2, ADGRL3, HEPN1, RAB11A, B3GAT2, MIB1, KCNQ2, CMYA5, SORCS1, SETD5, DNAJB1, FMR1, HSPE1, RGS7, GRIA4, MAP2K4, WSB1, ATP2C1, LRP1B, CHORDC1, PAPOLA, SERPINH1, OSBPL3, CAMK2D, HSP90AA1, KANSL1L, PTGES3, SMAD1, ST3GAL6, MAP2, ADCY8, HUNK, GPBP1, CRYAB, NAV2, ZNF708, PCDH9, OSBPL1A, HSP90AB1, CHD2, MARCHF1, MRPS6, DNAJA4, OPA1, HERC4, SH3BGR, APP, MFF, KIZ, MOB4, SLC5A3, HSPA4L, ITM2B, STIP1, ABHD3, SNX22, BACE2, STK33, ARHGAP5, ZSWIM6, BAG3

Column: pnas.2300052120.sd16.xlsx-Interneuron-GeneId
Caption: Dataset S16 (XLSX)  Click here for additional data file
Genes (104): HSPH1, CHORDC1, FMR1, FRMD4A, USPL1, P4HA1, TARBP1, SEZ6L, TMEM117, SFMBT2, BAG3, ANKRD11, PLCG2, SLC5A3, AHNAK, KIF5C, DIXDC1, DNAJA4, SLC38A1, BID, PTGES3, FXR1, CELF2, CACYBP, AGAP3, TENT4B, KLRD1, DOCK4, ANK1, RAB3IP, HSPA1A, DNM3, CELF5, NEK11, GPBP1, HSPA1B, TRHDE, TCP1, ST13, POU2F2, TSHZ1, HSPA6, CACNA2D3, DENND2A, CERS6, PDS5B, MID1, SCGN, SNAP23, STIP1, LINC02798, ENOX1, MTUS2, FBXL14, MYRFL, MIB1, FASN, ME1, TMEM178A, ATP2C1, GPHRB, BCAN, CCNG2, PNLDC1, DNAJA1, CRY1, HIBCH, SESN3, GNAL, MAPRE2, HSPD1, TPCN1, KCNJ6, MOB4, CWF19L2, NEBL, HMGB1, MRPS6, DNAJB1, DNAJB6, C17orf67, MAP2, PRNP, KLHL5, NMNAT2, HSPA4L, HSPB1, CNTN1, OXR1, NPSR1, AGBL4, RRAD, NRG1, MARCHF1, FAM135B, CADM2, CAP2, ABHD3, HSPE1, ZNF83, HSP90AA1, ELOVL5, APP, TRIO

Column: pnas.2300052120.sd16.xlsx-Interneuron_II-GeneId
Caption: Dataset S16 (XLSX)  Click here for additional data file
Genes (159): SNAP25, YWHAG, SOS2, EPS15, CHORDC1, SERPINE2, PLPPR5, DHX29, PHF21A, UBE2D3, CMSS1, ARL17B, TMTC2, HSP90AA1, CELF2, CEP112, SPATS2L, KCNQ2, CAMK1D, ECHDC2, ENOSF1, DNM3, NCAM1, AJAP1, GALNT14, TSEN15, FBXL14, CCDC59, NTNG1, FXR1, CACYBP, HRH3, TRIO, CKAP5, PKN2, ANO4, FAF1, SCN1A, KIF5C, CNTN1, SLC5A3, SIPA1L3, NKIRAS1, CEP192, XKR6, HIBCH, NPAS3, TNRC6B, DIXDC1, AKAP12, HSPA1A, ENOX1, HSPA4L, GRM3, HSPA6, NR3C1, TPCN1, GFOD1, SH3KBP1, HSPB1, TENT4B, SFMBT2, APP, SIPA1L1, SESN3, ZFPM2, TMEM117, SPIN3, OSBPL1A, BCAN, SH3BGR, SEZ6L, POU2F2, ANTXR1, APPL2, SORBS1, HSPA4, MIB1, EML5, STXBP5, CA10, AGAP3, DENND2A, SNAP23, PLEKHD1, PTGES3, SSH1, DYNC2I1, GALNT16, MAP2, MAPRE2, GALNT17, MOB4, DECR1, TSHZ1, GNAL, FRMD4A, HNRNPU, SCGN, SYN3, BID, RAPGEF4, TTC28, GALNT7, MYO16, ADARB2, C17orf67, SGSM1, CACNA2D3, ATP2C1, ANTXR2, CDC42BPA, STIP1, POT1, MARCHF1, TTLL7, DNAJB1, HSPH1, GNAO1, SORBS2, CERS6, KCTD2, TRPM3, KIDINS220, AUTS2, OPA1, PRKCE, CCDC81, RAB3IP, ZNF248, ICA1L, GPHRB, NEGR1, CAP2, DNAJB6, VCAN, KDM5A, THSD7B, TARBP1, INPP4B, KANSL1, PRNP, LINC02798, NALCN, PPM1H, AHCTF1, HSPA1B, FRRS1L, MTUS2, HSPD1, NPAS2, ACTR3C, SH3GL2, FMR1, MAP2K4, ANKRD36B, DNAJA4, FASN, MRPS6

Column: pnas.2300052120.sd16.xlsx-Granule-GeneId
Caption: Dataset S16 (XLSX)  Click here for additional data file
Genes (678): NCOA2, TRPM3, RAP1GDS1, YARS1, SRRM2, LRGUK, CPE, KIF5C, CCDC85C, BAG3, MIA3, EIF2AK3, RBFOX3, CHD7, SRGAP2, APTX, DHX34, B3GLCT, SFMBT2, FAM171B, PCCA, JPH3, SMARCA2, DNM2, NAV2, PER2, PACS1, WNT5B, HERC3, SLC5A3, BAZ1B, C2CD5, AHNAK, NRIP1, CDH18, TLL1, AHCTF1, TLE5, CYLD, ST13, HSP90AB1, HSPB1, WWOX, CCNG2, DHDDS, EFCAB14, COBL, DNAJA1, FAM161A, TSPYL4, SSH1, RABGAP1L, DLAT, PITPNA, SACK1E, PRKACB, SPON2, GPHRA, EIF3H, PKD2, JHY, DLG1, PRKCA, CFAP70, HSPA1B, R3HDM1, NR3C2, PROX1, ARHGEF7, ARMCX5-GPRASP2, SORBS2, UBR2, HSP90AA1, HFM1, MSRA, PDE4B, FGFR1, ARMH4, TRIM67, SGCZ, EIF5, SMAD5, PTPN6, ASPH, OIT3, MORC4, SH3GL3, RFX7, SH3BGR, CERS6, CDH22, CRLF3, LINGO2, EDIL3, NRG1, CBLN3, ECD, JAM3, MAP2K4, ADPRHL1, TSC22D2, UBC, ATXN10, GSE1, ANXA11, PDE5A, RAB21, SH3D19, OPRM1, ANP32A, CADPS2, LRP1B, FBXL4, WDR26, HCN1, XPO1, DSCAM, FAM135B, CATSPER2, HIKESHI, HSPA4L, MARCHF1, TBPL1, KIF1A, NSD3, ARHGAP5, KTN1, TMEM163, DST, KMT2E, ELAVL3, IER5, BRD4, DPYSL2, CADM3, LURAP1L, CAMK2G, ADCY5, KATNBL1, AVIL, NPTX1, RUNX1T1, C19orf38, DNM1L, EPB41L1, LIMK2, OAZ1, PRKAG1, UBE2QL1, CTBP2, MYO5C, TENT5A, DNAJB6, ZIC4, TARS1, TRIP11, RAB39A, C9orf72, ABCA5, SPEN, BID, MTUS2, NUDT22, BRINP3, RAB6B, TCF25, TMPRSS9, CRY1, RAB3IP, STIP1, NFAT5, DNAJC7, MYO1D, TMEM266, TICAM2, GALNT18, LRRC4C, NUDC, NUP88, SCMH1, MGAT3, RSRC1, ADAM32, LGR4, REEP3, SLC38A2, CMSS1, ZFPM2, HYCC2, ATP5F1B, UBB, TCF20, SAMTOR, CFAP161, RYR2, RPL13A, CDH2, NAALADL2, TSPAN5, RB1, CALN1, SAMD12, MAPRE2, CHGB, ELAVL2, UBE2R2, EGR1, ATP2C1, PPID, SLC4A4, CDK6, FGF12, DLGAP1, GALNT9, PATJ, SLC66A2, OPA1, GPBP1, ARMC8, SPHKAP, WNK2, GPHRB, KIAA0319L, CCT4, CERKL, TENM3, TNPO3, SLC4A10, CBLB, RPS6KA3, GABRA6, FNBP1, CCDC81, TSPYL2, FKBP4, MARK3, PAQR3, FERMT3, NGRN, GPATCH8, UNC5B, SMAD1, ADCY1, NDST3, PPP2CA, SIDT1, C1orf21, PLCB1, NPHS1, SPON1, KLHL32, CIT, PNLDC1, SORBS1, SMYD3, CCT3, RIT2, TRHDE, DCAF5, MICU3, GRK5, TECR, ETF1, CTBP1, SMG1, ADCK2, NDUFB2, MNS1, HPRT1, KIAA1549L, RAPGEF2, ICA1, ITGAV, REV1, JADE1, ZFAND3, NAA50, PPP3R1, LONRF3, CRK, NEB, GNG7, MICU2, CPEB4, GFM2, GFOD1, SPIN3, PTGES3, ADAMTS18, ELL, MAML3, CCDC175, PPP1R15B, RELCH, MKNK2, IGSF9B, STAC, ZCCHC2, DYNC2I1, CDH12, HPCAL1, GALNT12, DAB1, ITFG1, PHF8, COL21A1, FMR1, GALNT5, TAOK3, HSPA1A, SNTG1, DNAJB1, DENND2A, ANKRD36B, SRRM3, UBE2H, ZNF280D, PTPRA, MAP2, RAI1, INPP5A, NRG2, KMT2C, TPPP, SETD5, SLCO1C1, MSH4, DIXDC1, PDE1A, HSPA4, TNRC6C, CDYL2, IARS1, LRRC23, ZMYM2, IPCEF1, ST7, RICTOR, TRIO, KIAA1328, KCNIP4, KNDC1, ADGRL1, PLCG2, CARMIL1, MOB4, RANBP17, GCNA, IMMP1L, PPIL6, YIPF7, HAUS2, SPTAN1, TENT4B, TCEAL9, ASTN2, PHF20L1, ALS2, GOLT1A, KMT2A, KLRD1, LSAMP, MRPL18, JMJD6, AHDC1, HERC4, RAPGEF5, SUGT1, RELN, DYRK1A, KHDRBS1, XKR6, FHIP1A, INTS6, RCN1, AMER2, ATP2B3, CIRBP, DGKE, TIAM2, DERA, ARHGAP29, HSPA6, KCNJ6, LINC02798, HIBCH, PPIP5K1, SRGAP2B, MCF2L, TAF15, SNAP91, PDIA6, KLHL5, FAT1, RGS7, PLAC8L1, CAPS2, CACYBP, PLEKHA6, PCBP3, DNM3, PHKB, MTREX, CAMK1D, L3MBTL1, CCPG1, SCN8A, RNF11, TCP1, DCUN1D2, SKI, NRXN3, HSPD1, CRYAB, SENP1, HNRNPA2B1, UNC13A, NOL4, GABRB3, EXPH5, TENT4A, UBQLN1, RSU1, DCAF7, MACF1, SH3BP5, DHDH, VWC2, HSPA8, NUAK1, APP, CEMIP, ZNF608, ZDHHC14, IRAK2, LRRC28, SPATA7, USPL1, NSD2, CWF19L2, ATP5MG, CEP112, MYRIP, AGAP3, HIVEP2, CHN2, RPL37A, ABHD3, MRTFA, TEAD1, LARGE1, CNTN6, P4HA1, PDS5A, SGSM1, KCNQ2, CFAP96, SPIDR, GIPC2, NKIRAS1, DOK6, YY1, TMEM178B, RPS26, C8orf34, KIAA0408, MSRB3, NUFIP2, ANKRD12, SLC4A5, PLA2G12B, PDE3B, TTC17, NKIRAS2, CLASP1, ETV1, SLC25A17, STAU2, MPDZ, ADAM17, HPN, NALCN, ANKRD13C, NREP, TARBP1, KCNH1, DNAAF9, HNRNPU, RPS6KA5, ANKRD11, UBE2D3, ATP6V1H, KCNA2, ALDOA, CBFB, BMERB1, USP34, VPS37B, NUCB1, ANK1, OXR1, UNC13D, FLNB, C11orf52, LIMA1, ADNP2, NEK11, ZNF708, PTK7, NCOR2, SNCA, TTLL7, HMGN3, NKRF, CCSAP, SNX31, C17orf67, TSHZ1, PGP, PPP2R2C, HSPA9, RNF144A, PER3, CES2, RNF185, TUBA1C, ZHX3, NAA16, NOL4L, RADIL, MMP16, RNF13, CHORDC1, CELF2, TRA2B, MIB1, FXR1, MORF4L2, ACOT7, FBXL14, CLK4, DYNC1I1, SLCO3A1, CLTC, TPT1, USP3, SELENOW, KCP, SCLY, BTG1, PURB, ICA1L, SFI1, PRNP, PIK3C2A, ILRUN, RAPGEF4, NMNAT2, BAIAP2, BIRC6, ECHDC2, CADM2, PAK1, NR1D2, RNF150, CACNA1A, WDR7, SPATS2L, NEDD4L, HSPE1, PPP1R13B, PAPOLA, ELOVL5, HIP1, RGN, EPB41, SERP2, DPP6, ROCK2, CAB39, CRTC1, SERPINB9, SPIN1, ZNF83, RALY, SPOCK2, DGKB, SPRED2, RAD18, POLG2, CACNA1E, KDM5A, RASGEF1B, CCDC59, DPH6, DNAJA4, ARSJ, FOXK2, SH3KBP1, ME1, AIG1, OLA1, AHSA1, ANKRD28, SNX3, SNAP23, SEZ6L, SEPTIN6, BANP, CHST8, RRAD, DNAJB4, TTC39B, DOCK4, TMCC1, TMEM178A, SLC7A5, MYRFL, IMMP2L, CLIP1, TRPC1, TRAF3, HMGB1, HSPH1, BDNF, CALD1, SYBU, PHF21A, GABBR2, ZBTB11, MYEF2, STK40, CHL1, KRABD5, ZBTB46, PDS5B, NOP58, KIRREL3, ST14, VWA8, PRKAG2, YWHAG, NRXN2, MOSMO, LMAN2L, MRPS6, PLPPR1, CELF5, POU2F2, ZFAND2A, CAP2, CTDSPL, DHX29, QKI, GJC1, EEF1G, PSIP1, HSPA1L, GAK, AFDN, EBF1, UBR5, ZNF714, ANKH, XPA, SHROOM3, COL27A1, ITM2B, KANSL1L, FGF14, PLXDC2, ROBO1, SLC38A1, CACNA1D, GABRA1, TBC1D8, CHLSN, PSD3

Column: pnas.2300052120.sd16.xlsx-Bergmann_Glia-GeneId
Caption: Dataset S16 (XLSX)  Click here for additional data file
Genes (1002): MPDZ, CEMIP2, ADCY1, CCT6A, ARID4B, CNDP2, C17orf67, NEDD4L, ZBTB11, GADD45B, SQSTM1, PIP5K1C, CCDC88A, SPEN, GRM5, MYH14, TENT5A, ARB2A, AHNAK, PPP3R1, PRKAR2B, MOB4, FOXP1, GPM6A, MYEF2, YY1, SOD1, FNIP1, GLG1, TBC1D23, MBOAT7, KDM2A, PDZRN3, ARHGAP5, G3BP1, SAMD4A, FRMD6, CPQ, CHN1, EGLN3, PSAP, WWOX, SERPINH1, TPCN1, EIF5, BANP, ERBIN, RNF152, UBC, TEX9, SPMAP2L, MXD1, SETD5, CSTPP1, LGI1, RND3, HNF4G, TBL1XR1, MLF1, ANAPC16, PRKD2, UGP2, DDX3Y, CWF19L2, DNAJA1, CUL1, AP4B1, CD44, CCND2, IL17RB, SMAD2, XYLT1, TCP1, ACSL3, MAP1A, ANKRD42, PLPP1, HMGB1, GRIK1, MAPK4, ARHGAP31, FGFR1, KTN1, PHKB, IPO7, JAZF1, TECR, HSD11B1, UBB, UAP1, KIAA1328, INVS, KCNS3, KDM6A, STK40, CHRNA5, ETF1, RNF180, MARK3, PPIP5K2, ZMAT1, CEP112, LARGE1, KDM5A, MGST1, NKTR, HSPA1L, LAMA4, KIAA1217, EXOC4, OSBPL8, DDX6, SNX29, CHLSN, RNF38, BCAT2, CNTLN, TRPM3, ZNF721, TBC1D19, FTO, ZNF292, CPNE8, GPN1, LSAMP, TENT4B, PRDM2, SERPINE2, TBC1D22A, NALF1, SMAD1, GATAD2A, BRD2, PHLDB1, GIPC2, ARHGAP21, EPS15, EIF4A1, NUFIP2, LHCGR, HNRNPDL, SMC2, CAP2, GRM7, BCAS3, LARP4, NLGN4Y, PAG1, TOB1, CRYZ, MAP4K5, STARD13, CHD1, JDP2, TRAK2, CTNNAL1, P4HA1, ABCC5, ETNK1, BCL2, TBC1D5, TAPT1, DNAJC7, FBXO11, BBS2, NFAT5, RBBP8, TENM2, WDR49, ELF1, OPA1, DPYSL3, TANC1, JAM3, KREMEN1, SGCE, DDX3X, HSPD1, TRAPPC9, PCDH17, ID2, CACNA1E, FRY, MID1, USPL1, KPNA4, EVI5, NCAM2, EXOC5, IRAK1BP1, GJC1, BCAS2, NFKBIZ, MAP2K4, GATM, ABLIM1, GABRB1, SPART, TSPYL4, MVB12B, STX8, PSAT1, SCD5, SAFB2, DOCK5, ZFYVE16, CBFB, UNC13C, NEGR1, RFTN2, FTCDNL1, TDRD3, ATF3, EEF1G, PDE5A, GNAS, NUBPL, PPP2CB, ZNF800, RNF111, DISC1, FGGY, MAGI3, PRPF38A, SCMH1, CPEB4, MALRD1, MFN2, HIVEP3, ZRANB1, SPRED1, SOX4, DIXDC1, TSHZ1, UTRN, ITGB5, CARS1, IRF2BP2, GNPTAB, PAQR3, NUDT9, CCT8, ICA1L, INTS6, GPHRA, NOS1AP, KCTD12, PRX, THSD7A, CIRBP, BMAL1, CMSS1, AP1G1, ASAP1, STAT2, SAMD5, ST13, C2orf69, CREM, HIKESHI, SPATA13, RGS6, INSR, FREM1, BACE2, CNIH3, ANKRD11, SNRNP70, ATP1B3, CCDC14, SH3D19, ARSJ, PSIP1, GUCY1A2, TMPRSS9, COL5A3, ERBB4, UBE2B, SKI, NCKAP5, FOXP2, KDM4C, KCNE4, PDE9A, SLC5A3, PNLDC1, MAPRE2, MACF1, HIBCH, LRRC23, VAT1L, TNRC18, ZNF704, ZHX3, FARS2, ACSBG2, DCP1B, FKBP4, ADAM32, DIRAS2, RAB6B, WFDC1, HNRNPU, CKS2, STIP1, TSPYL2, CCDC144A, TMEM144, PTPRG, ATP5F1B, CRY1, LIMS1, DOCK1, HERC1, CDH20, OGT, ZNF808, VWA8, SLC19A2, PDE10A, TCEAL9, SH3KBP1, LRP4, ACER2, R3HDM1, ZRANB2, GPM6B, MT3, PDSS2, BMS1, RYBP, PDXK, CAMK2D, B4GALT5, STK33, CERS6, CHORDC1, FAM13C, CLYBL, ITFG1, PTPN13, DCUN1D1, SLC25A33, FTL, ANKH, GABRA4, HMGN3, PCSK5, DGKE, GNG12, MCU, CCDC81, FGFR2, GCNA, EBF1, CFAP54, ZFAND2A, SLC12A2, NTM, DDR2, PCMTD1, ZNF24, PEAK1, SHQ1, CACYBP, RFX3, SUN1, GRID2, CRYL1, ALMS1, SLC38A2, ADAMTSL1, TTC17, HNRNPA2B1, PTPA, CD59, MLLT10, CABLES1, FNBP1L, PCDH10, ARHGEF10L, MAFB, TLE3, NOP56, SHROOM3, NID1, XPO1, ANKRD37, APOE, NUDC, XPOT, KLHL32, PGAP1, SAMTOR, ASTN1, LRRTM3, SLC4A1AP, OSBPL3, SLC38A1, PDZRN4, ELAVL3, LRRC7, APLP2, ATP9A, RBM33, FCHO2, TMEM232, LONRF3, RIN2, HDLBP, PPP4R4, MMP16, NAA50, SEPTIN9, LRRTM4, CAPRIN2, ARHGEF4, MOB1B, TMC4, NBEA, MYH9, PPP1R15A, MCL1, AEBP1, HSPA9, ST6GALNAC3, NAMPT, YWHAG, SPRED3, TACC1, AGBL4, RTN3, ENO1, ATP2C1, FRMPD2, FAM117B, INTU, ITGA5, SESN2, EPS8, FERMT2, SIPA1L2, RTN4, ZFP36L1, YTHDF3, ARPP21, DLG2, PTPRJ, PPP1R10, UPF3A, RGS4, SENP7, IGF1R, GYS1, MAP3K5, RHOB, FYN, KAT2B, ADD3, JAM2, GYG1, TNNI3K, SLC4A4, SPOCK2, HIF3A, JMJD6, RAB21, IRS1, SLC3A2, LGI4, TOP1, KCND2, RSRP1, TRIO, MARCHF6, SPOCK3, UBE2D1, CCT5, NPAS3, TTN, WDR70, NIBAN1, NUCB1, ZNF98, DNAJA4, MIB1, CDC14B, RFLNA, MAP2, YARS1, EIF2B5, FRAS1, DST, C1orf226, OLFM2, PDZD2, ANKFN1, ATF6, FBXL14, NME7, SLC33A1, ADK, ACACA, SUCLG2, AKT3, TOB2, ITGB3BP, SGMS1, CAMSAP2, PLCB1, CACNA2D3, SORBS1, STON1-GTF2A1L, LSMEM1, HSPA1B, LRRN3, HIPK1, MARCHF1, SOS1, LAMA2, EIF4G2, RCOR3, EWSR1, PEA15, UBE2D3, FMR1, RGN, DPP6, PDLIM5, CRB1, GABRG3, FAF1, DAPK1, SEMA4A, ZNF254, ADAMTSL3, USF3, RANBP2, SELENOW, LDLRAD3, HUNK, ARHGAP26, BLM, ST3GAL5, SYNM, MCC, SLC20A2, PKP4, GABRG1, MAPK8, TBC1D2, ZNF462, MYLIP, NT5DC3, ABI1, MTCH1, GPBP1, HS6ST3, PRPF40A, IQSEC1, LONP2, LPP, SLC39A11, ZNF609, PPID, DENND1A, MED12L, TSPAN5, HMGCLL1, URI1, ANO6, AP5M1, PACRG, JAKMIP2, TLN2, WSB1, CSMD1, ELL2, CLASP2, SGK1, CCT2, LAMC1, TMTC2, FGF14, DNAJB1, RICTOR, TXNIP, JUN, SLC10A7, SCAPER, ZMYM4, APP, KIAA1671, ALG14, BBS9, RHEB, BID, CLIP2, RHOJ, PLCH1, ALDH1A1, EFNB2, BCKDHB, TAF15, ANGPT1, STAT3, PRKN, AFF3, CTNNA3, AQP4, TIPARP, RNF10, HSPB8, MBNL2, CGAS, PPP3CA, LIMCH1, RSRC1, PCF11, SGCD, ALKBH5, SUGT1, CLCN2, LMO3, UBL3, SCAF4, SAV1, TPI1, HSPE1, AKAP7, DPYSL2, GATAD1, ENAH, ERRFI1, HERC4, CNTNAP3B, MAP2K3, SLC25A18, SERPINI2, PPP1R9A, ACSL4, TP53BP2, TSC22D2, PAPOLA, KIF1A, RAB39A, LRRC49, PLSCR4, ZNF608, ANKDD1A, PSME4, KIAA1755, LRP1, TPT1, SIRPA, TRA2B, SLC1A3, NBPF26, ZNF280D, GRID1, NR6A1, GIGYF2, CLASP1, TARS1, SDCCAG8, FMN2, RNF11, APTX, PRKD1, ACOT7, ZNF83, EFHC2, CRADD, YTHDC1, FAM135B, RBL2, CAPS2, LHFPL6, CAMK4, RUVBL2, DHDH, PCSK6, PTPRM, MYO9A, SND1, NLGN1, CLIC4, CRIM1, MED13, METTL15, ZNF516, USP54, WNK1, XBP1, TMOD1, PRNP, UPP2, KLHL25, HIPK4, NEFM, AUTS2, GLS, EZR, CALN1, TBC1D1, ELOVL5, C3orf70, FAM171A1, NALCN, OAT, CCT3, CREB5, FOXN2, MRPS6, NCEH1, KANSL1, HERC3, CTNNB1, ZNF701, PRKG1, PLOD2, PRLR, SH3BGR, DNAJC1, BTBD8, DECR1, ZNF771, SMARCA2, CCDC7, ZEB2, FERMT3, MLYCD, HSPB1, PHYHD1, CRYAB, DYNC2I1, ARHGEF12, SMYD3, RGS2, ZC2HC1A, ACACB, SEZ6L, PRKAG2, QKI, ANKRD36B, POLG2, SFXN5, TET1, EIF1, AMD1, LMNTD1, UBE2E2, PPP6R3, KITLG, ATE1, TRIM26, DYNC2H1, SCARA3, RERG, CCT4, LEMD3, MRPL18, TBPL1, COPA, ASB3, SDK2, RAC1, NFIA, UBE2H, IL6ST, PCDH19, RORA, CYRIA, EIF4G3, ELOVL2, PER1, RANGAP1, CBLB, RNF13, KATNBL1, CALD1, UBR2, DNM3, DNAJB4, NAA16, NEO1, ASTN2, PON2, IVNS1ABP, ADHFE1, PDGFRB, NKRF, G0S2, ESRRG, KHDRBS3, CSNK1A1, HSPA4L, CLU, PLEKHG4B, LEKR1, SARAF, RAPGEF2, GPHRB, CLK3, HSP90AA1, GSAP, AIG1, CHDH, CST3, PGK1, KCNMA1, PROX1, LMBRD1, APPL2, BAZ2A, SLC39A14, WDPCP, UBXN2A, RALGDS, ST6GAL2, PLCG2, GFPT2, RAD51B, GALNT18, SDC2, PCBP1, USP53, FAM110B, ATG10, PAPPA, MAPK6, MAGI2, TRPS1, HSPA4, UBR1, GPCPD1, ACSS3, TRIB2, UGGT2, MBD5, IMMP2L, KCNQ2, AUH, ARMC2, SLC30A10, ANKRD36, TET3, DGKG, EN2, PLOD3, FXR1, DCAF5, HSP90AB1, RPS9, NTRK3, ZFPM2, ECHDC2, NRIP1, TBC1D14, SPATA6, PCBP2, NOP58, TTC28, ARHGEF28, FRMPD4, KCNN2, ZFAND3, SLC25A13, HDX, SLC7A11, CNN3, IER5, FSHR, RPH3A, CCSER2, CLIP1, RUNX1T1, WDR11, TMEM108, MGAT4C, GRIA1, SOX6, CCDC102B, ACSS1, PDLIM3, PTGES3, DNAJB6, MOB3B, DNAAF9, AKAP10, ADAM9, PRDM5, AGBL3, KAT6B, RFX7, IFRD1, ASCC1, CACNB2, RYR3, SESN3, SLC35D4, HNRNPF, PMVK, RPS6KA2, NR3C2, ABTB2, HSPA6, FAT4, CAB39L, HIBADH, PLOD1, KLHL23, SIK3, DNAJB2, ADAMTS9, MORF4L2, BBX, TAOK3, ALDH1L1, COMMD10, DDX17, KANSL1L, HMGN1, EIF4G1, MAP4K3, PIBF1, UBQLN1, GOLGA8B, PHYHIPL, PHF3, ARMCX5-GPRASP2, SLC7A5, SNED1, GRIA4, BCAR3, CLK1, PARD3B, HSPA1A, CNTRL, MAIP1, ABHD3, SNX3, OFD1, RIMKLB, NR4A3, AHCTF1, PPP2R2B, CDH4, KLF12, DNAH7, STPG4, ENTREP1, MORC2, TNIK, DPH6, CCDC59, AHSA1, HSPA8, MYRIP, DYM, LATS2, BAG3, LRP2BP, MEIS1, NR4A1, DNTTIP2, USP47, ELMO1, KATNAL1, ADCY2, ATP13A3, OSBPL1A, LRBA, FER, HEATR5A, JAK1, FHL5, ARID5B, BBOX1, TNRC6B, IARS1, FOS, NCKAP1, RABGAP1L, TCF4, NAALADL2, ATXN10, PLCD1, WHRN, SRSF11, PARVB, MKNK2, APC, ABCA8, SLC39A6, NFATC3, SEMA6A, SVIL, AOPEP, JARID2, ATP6V1A, HSPH1

Column: pnas.2300052120.sd16.xlsx-Astrocyte-GeneId
Caption: Dataset S16 (XLSX)  Click here for additional data file
Genes (426): PAN3, TENT5C, PDZRN4, FOSL2, OXR1, CHORDC1, SGCD, DPP6, RGN, HSPH1, DNAJB6, HSPA4L, GNG12, COL5A3, PRICKLE2, ATP2B2, ACACB, NAV2, DDX17, GYS1, TSHZ1, CTNNA2, SCD5, THBS1, TENM2, PARP6, APC, ADCY2, TET1, TBC1D5, CRYAB, SMAD1, PDE4D, MBD5, P4HA1, GPC5, SLC22A15, URI1, ARHGAP5, TMPRSS9, ERBIN, PRNP, PLPP1, KDM5B, KCNT2, CLEC16A, SETD5, SEZ6L, PAPOLA, SAMD12, IFT43, RPS6KC1, ZNF248, CSGALNACT1, ANKRD36C, SH3BGR, ZNF609, PHYHIPL, MID1, SPATA6, COPA, AGBL1, ST13, HIBADH, TPST1, STK33, HUNK, BMPR1B, DAAM2, MIB1, PGK1, ZNF462, CLK1, CD83, SYT9, ACADVL, ARB2A, FKBP4, ZHX3, MBOAT7, PPP2CB, HIBCH, MDGA2, MOB4, GCNA, PFKFB3, PPP2R2B, NUDC, HIF3A, CBLB, SLC14A1, RFX7, UBB, HSPE1, MGAT4C, PMVK, ARL17B, HSPB1, NAMPT, ZNF83, ZNRF3, YTHDC1, AHCTF1, SLC39A11, SAMD4A, RNF13, WSB1, JAZF1, MT2A, DNAJC1, TPCN1, GRAMD1C, NUCB1, RORA, STIP1, ZFAND3, SCN1A, C11orf52, CHD6, LGI1, XPO4, MT3, TBL1XR1, GMPR, KIAA0319, POU6F2, FBXL5, C2CD5, ABI1, BRINP3, HSPA1A, DENND5B, NFKB2, BACE2, PALLD, LDLRAD4, TTYH1, ADAMTS3, BCL2, FMR1, GPM6A, NOP58, SERPINE2, PRX, TSC22D2, FARP1, PRKD2, MFSD2A, PPP1R15A, REV1, DDR2, LRRC23, BCAR3, NALF1, NAA50, SLC25A29, KAT6B, ZNF827, BMP2K, CACYBP, FRMPD2, GPAM, NR2C1, ERBB4, ATR, MACF1, RRAD, CD44, LDLR, RUVBL2, ATP5F1B, HMGN3, CACNA1B, HSPA1L, SLC7A11, SMYD3, AKT3, SLC5A3, USPL1, NRXN1, PDZRN3, WWOX, RSRC1, GPHRB, RMND5B, PLOD2, RELB, CCPG1, LMBRD1, LMO3, EPB41L2, PTGES3, AGO4, MFHAS1, ANKFN1, PDE5A, SESN2, SLC18B1, ZNF516, CAP2, HSPA9, LRP4, CACNA2D3, EPHA5, MYBPC1, ACSL3, CRY1, NR4A1, NTM, RYK, HSPA1B, PRDM5, ASAP1, HSP90AB1, SOX6, IER5, KCTD1, PTPRT, TIMP3, PTPN4, EIF4G3, G0S2, HES1, IARS1, NKTR, FAM228B, HMGB1, OPHN1, KITLG, MAP2, NFIL3, STK40, NFAT5, NKAIN3, MAP4K3, MBNL2, KTN1, ELOVL5, GABRG1, SLC7A5, MICU3, LAMA4, KIAA0930, HSPD1, RPS6KA2, SIPA1L1, HIVEP2, ITGAV, HPSE2, ELOVL6, UQCRC2, ARRB1, APTX, GJC1, ITPKB, LARGE1, TGFBR3, RELN, BAG3, PRKD1, GNAS, SLC6A11, SLC25A48, PHACTR3, RIC3, DENND2B, USP47, SLC9A8, CST3, RASL12, ZMAT1, PPP3CA, SQSTM1, ANKRD36B, CD38, CD47, FOSB, DNAJB1, PCSK5, UBE2D3, ARID4B, NAA16, CECR2, PAM, ISCU, KIAA1328, HSP90AA1, HDLBP, MAGI2, CABLES1, RHOB, MCU, TANC1, NAV3, MRPS6, BBX, WDR49, DYNC2I1, REV3L, UBXN2A, PROX1, IL17RB, SON, ADGRL3, GNAQ, SMARCA2, AGBL4, MYO10, GRAMD2B, RPL3, APP, CPQ, SLC4A4, OSBPL1A, ETNPPL, RALGPS1, CERS6, PLPPR5, GPBP1, SCMH1, DRC11, MTCH1, PLCG2, FMN2, NKRF, JAKMIP2, SPTBN1, CNTLN, NPAS3, HSPA8, PRKCA, JARID2, TTC17, DNAJA1, CCDC14, NRIP1, SERPINH1, TNS3, OPA1, SLC25A13, MAPRE2, LIMS1, SLC20A2, LDLRAD3, MMP16, NMB, TMC4, SORBS1, ADD3, PNLDC1, BID, ZBTB8B, EVI5, TRIM26, C2orf72, CDH20, CAMK2D, MGST1, HSPB8, CLASP2, MYEF2, KCND2, CLU, SYNPO2, PARD3, TTC14, SPPL2B, DHDH, PPP3R1, ATP2C1, TMEM232, SNX29, CNN3, NADK2, GALNT13, AP5M1, ATXN10, HSPA6, ANO10, OSBPL3, BAIAP2, CRIM1, ADAMTS1, NME7, ITPRID1, HNRNPU, CCT4, EPHA4, ASCC1, MAGI3, NR3C1, SESN3, KCNN3, TRPM3, ZNF280D, ENTREP1, SIX4, STEAP2, NR4A3, FXR1, GOLGA8B, NFIA, PDGFRB, FERMT3, KANSL1L, TBL1X, DNAJA4, NR3C2, ZFAND2A, UST, SERPINI2, PDLIM5, LPP, UBE2H, STAT3, RASGRP1, POU2F1, RAPGEF2, ATP5ME, NCAM1, RPL37, ECHDC2, GIPC2, ABHD3, NEDD4L, GRIN2A
